Source: Rummagene, which extracts columns of genes from supplementary tables. Genes are given as human symbols even where the study used another organism, and not in the table's order.

Genes (10): CXCL8, IL12A, IL12B, IL16, IL18, IL1A, IL1RN, IL2RA, IL6, IL7
Column: 42003_2023_5091_MOESM2_ESM.pdf-12-Gene
Caption: The results of the summary-level MR analyses of the eight types of ILs (except IL-**1**)  Supplementary information

Paper: PMC10349143
